Paper: PMC11987372
Source: Rummagene, which extracts columns of genes from supplementary tables. Genes are given as human symbols even where the study used another organism, and not in the table's order.

Column: 41232_2025_Article_375.nxml-Table_1-Unnamed_0
Genes (24): CXCL3 CXCL11 CCL2 CCL1 CXCR2 CXCR3 CXCL9 CXCL1 CXCL10 XCR1 CXCL13 CXCL12 CCL7 CCL17 CCL15 CXCL6 CCL5 CCR2 XCL1 CXCR4 CXCL2 CXCL5 CCR4 CCL3
